Paper: PMC10599805 (part 17 of 18)
Gene lists read by software from the paper's tables and supplementary files (Rummagene). Names were converted to human gene symbols, whatever the organism studied; row order is not kept.

Column: res-133-791-s002.xlsx-Hybrid_I-II_Myonuclei_DEG-Cluster_6
Genes (1094): CCNL1, MAP4K4, ABCA5, LRRC2, DTD1, ESRRG, SETD5, CDK12, ARPP21, CFLAR, GYG1, GTF2IRD1, MIEF2, ANKRD17, CNNM2, RORA, UBE2H, ZHX2, SEL1L, CTBP2, PUDP, SLC10A7, DBT, NFE2L3, MINDY3, CSRP3, ATXN10, ADAMTS19, FBXL17, CAND2, WDR41, GOLPH3, NRG2, GRAMD2B, SEC14L1, SLC39A11, CDC73, TRIP12, RYR3, VPS13D, ACSS3, ELP1, PHF21A, FNDC3B, PPP4R3A, DOCK3, MAP3K20, WBP1L, GNAI3, TMEM135, MTMR1, DOCK4, CFAP61, CYP3A5, G3BP2, IL12RB2, CDC37, CD47, TP63, PRKAG2, CNST, CCDC63, TYW1, POLA1, LRRC38, CLK1, SYCP3, TRIM72, GOLGA4, MICU3, HOOK2, CBFB, MTUS1, NCOA2, LRRC8D, RNF13, SFSWAP, TNNT1, RHOT1, PRKAA1, KPNA3, ATP6V1H, SACS, TXNRD1, ACVR1, ZCCHC9, BRF1, SYNPO, PTPN12, INTS11, ATOSA, CEMIP, CWF19L2, SRSF5, UBC, XIRP2, DYNC2I1, R3HCC1L, FGF13, IFNAR2, RGS3, FRYL, DISC1, SIK2, DUSP29, CORO6, ANKRD11, SMAD2, TFRC, SLC38A1, ANO5, SMC5, GALNT17, TATDN3, PHTF2, ABCB7, DTNA, NRBF2, CPVL, PGM5, STEAP1B, CACNA1S, AREL1, KDM6A, PRR16, PIK3R1, IL18, CREB5, ZCCHC14, EVL, WWOX, ZNF516, SMG7, AMOTL1, RILPL1, ZHX3, HSPBAP1, PMS1, SAT1, INSL6, ESYT1, MT-CO3, RUSC2, NEXN, SCN4A, CDK5RAP2, NDUFAF2, MPP7, ZBTB4, ARHGAP24, USP13, TENT5A, MCCC1, PPP2R5C, ZBTB38, CCNC, FCHO2, PDZD8, YWHAQ, CCDC57, MLIP, GARNL3, MOB3B, RARRES1, ECH1, NEO1, DOK5, MYOM1, CTDSPL, HIP1, XYLT2, MT-ATP8, MYOT, ADARB1, SFMBT2, AMMECR1, SLCO5A1, TBL1X, KIAA1217, LPL, TRPM3, EIF2A, SMYD1, FLRT2, RIN2, SLC16A10, SLC16A1, NDRG3, ZNF292, MCU, PPA2, TRAK1, SRRM1, SEC24A, GAS2, HBA2, AVIL, PCNX1, MALT1, HSPB7, PPP1R9A, PSIP1, EPHB1, SESN1, PPFIBP2, HP1BP3, PPM1B, CCNB1IP1, PTCD1, RAB11FIP3, STMP1, RSU1, HDAC4, CCM2, GARRE1, ZCCHC8, GLRX, ZNF706, RPS6KA3, EXT1, ASB2, HGSNAT, DEPTOR, ARMCX4, ERCC6L2, TFEB, TRPM7, TRA2A, CTNNA1, GTF2F2, MYL2, ABR, PILRB, HSPB1, GCFC2, FBXL13, PERM1, BSG, TRNT1, GALNT15, DDX17, RWDD2B, OSBPL11, CYB5R1, ZNF451, ABI3BP, GABPB2, JAK2, ZNF532, SPDYE21, MYH6, SCAI, PMP22, MINDY2, NRP1, FAM13C, NFE2L2, TAOK1, PSMA5, KCNIP4, NPHP1, NRG4, ME1, IDH3A, STK17A, ZNF148, VPS8, ADAMTS9, MOB1B, PDK4, SNTB1, QTMAN, MT1X, MDM2, BTBD16, DAPK3, BRCC3, MECP2, TSPAN8, MBNL1, FHL3, SLC12A6, RPRD1A, NFS1, EOGT, CAMK2A, PPP5C, ST3GAL1, CAST, SLN, PLCL1, THRB, MROH7, RPL22, TJP1, ECPAS, EPB41L4B, PPFIA4, PPP1CB, EMSY, PLEKHM3, FAR1, GOLM1, RINT1, HSPB8, GSE1, SLC7A6OS, EXOC6, ABLIM1, ZC2HC1C, CCDC7, VCL, WDR27, MYH7B, KAT8, CACNB2, ZNF76, B4GALNT3, PTS, MIER1, BCL2L11, FGD6, CENPP, CA3, TRAPPC9, ZNF710, MT-ND5, STX8, RASA1, SEMA6C, SREK1, COA1, CBR4, DNHD1, PTP4A1, RUBCN, CEP128, BCL2L14, LARGE1, ALK, FNIP2, RBM6, AMY2B, TOR1AIP2, ASB14, NBEA, CRY2, HTR2B, PLPP1, NSUN6, ARHGEF6, HS3ST5, ASPH, NR3C1, STX18, ATAD1, SUPV3L1, HEATR4, ASPN, RNF32, INPP4B, PRKDC, FANCC, LGR5, PCCA, TRPS1, ACAT1, AAK1, ZNF274, RNF34, RPL3L, DNAJC7, IMMP2L, SLC22A4, SECISBP2L, SLC16A7, NF1, SYNE2, KCTD1, ITPRID2, RDX, VTI1A, LAMB1, ZBTB1, TIA1, MAOB, ADK, PER1, DAP3, ACOT11, ACSS2, MLLT3, NSMAF, CDR2, PEAK1, CCNYL1, GULP1, SAMD4A, VOPP1, KATNAL2, PGM1, ZFX, TCP11L2, PLAA, BACH1, VAPA, QDPR, SLC25A4, ATG7, NT5DC3, ERP44, GIPC1, ASTN2, NUDT3, ESR1, PXDNL, AHCYL2, MACROD2, ANKUB1, DCBLD2, ARID2, GOT2, USP24, TPM2, IGFN1, AIFM2, RNF213, PITPNM2, DCP1B, UBE2W, SLC16A9, ACTR3B, ZCCHC17, QKI, MT-CYB, UQCRC2, ZNF638, N4BP2L2, PPP1R10, SLC25A21, COX7A1, BEST3, SPIRE1, CCNY, ANKAR, FIP1L1, SGCD, KCTD8, ERAP1, MACO1, ZNF37A, NVL, RFX7, PPDPFL, PRRC2C, GRB10, RBMS3, PTEN, HMGN2, SGK3, NXPE3, APPBP2, EPM2A, CPEB3, CKAP5, ADAMTSL4, UBE2E3, SEPTIN9, UTY, NCAM1, DIAPH2, DAB1, RELL1, STAT5B, MPPE1, TIAM2, COL4A5, TFCP2, BLTP3B, SEPTIN11, LMO7, GNPTAB, RBM4B, ECHDC2, CAMK2D, ARHGAP26, DNM2, PPP4R2, GNE, CMYA5, PIR, TMCC1, IRAK2, SMPX, SEC14L2, NT5DC1, TNIK, ANAPC16, ESRRB, TTLL11, EP400, RPL32, DENND5B, DENND2C, ENAH, TMEM108, COQ10A, BCL2, DNMBP, PALMD, PARG, MIMS1, LONRF3, ACTN2, TRIO, NNMT, TAB1, EYS, SOCS7, UNC5D, RABGEF1, ZHX1, FLCN, GSAP, RASAL2, TACR1, NGLY1, NDUFV3, IGF1R, PPP3CC, YARS1, BMP2K, PIK3CA, BICD1, PKD1, A2M, MTG1, MAMDC2, KDM3B, PDLIM1, CYTH3, HMGN3, TMTC1, TMEM120B, PPP3CA, MAX, TRIM24, CNNM3, FGD4, ELL2, RYR1, FREM2, ARL17B, TTN, CD46, RNPS1, LCORL, WDR7, ABHD2, ZFYVE16, SEC13, TXNIP, C1GALT1, IFRD1, CIRBP, HS6ST3, SPIDR, SUMF1, TSC22D1, SOBP, PDIK1L, IKBKB, PPP1R12B, VPS41, ANKRD28, PPP2R3C, PDE7A, PRSS23, TMEM38B, PDE5A, WSB1, ZSCAN5A, NAA35, POMZP3, COX7C, ABL1, DEK, NKAIN3, RPL35, FBXO40, RPTOR, ANKRD23, GPSM2, TCF25, TRAPPC3, USP40, HOPX, CATSPERT, FAM20C, OSBPL6, SLC20A2, HADH, CUEDC1, ARSB, VLDLR, ATP2B4, CDK8, FEZ2, SFXN5, HECTD2, PTPRQ, TTC7B, RNF150, FAM110B, FNBP1L, HDDC2, RIMKLB, PSMD5, MT-CO2, IFT43, PALS1, SEPTIN2, NEK4, RAP1A, ERMP1, KCNA7, SFTPD, AQP7, APOBEC2, LRP1B, DIDO1, SEMA4D, ZNF106, DDX21, TENM3, PTPN14, PDLIM5, SLC25A34, GGT7, LAD1, ABHD3, TPI1, SAR1B, RTN3, KIF1C, MTCP1, RCAN2, ESYT2, AFG2A, DIP2B, STK24, WIPF3, EYA4, METTL21A, CIBAR1, PTPRG, ZNF33A, SCCPDH, CBFA2T2, UNC13C, SGCG, TGFB2, SYNJ2, NR3C2, CEP57L1, KPNA4, KLHL31, NARS2, TTI2, XPO1, MAPK8, SPAG16, ANK3, SLC22A5, YTHDC2, PRPSAP2, NEDD4L, SLC25A24, FAM222B, AMBRA1, IDI2, NR6A1, NEK10, PSTPIP2, ABCC9, NUP153, R3HDM2, C2CD5, CDK19, PLEC, MTURN, MGAT4A, NCOA4, RUNX1T1, NSUN4, PREPL, PPP2CA, GGNBP2, EMC10, MITF, UBFD1, PDE4D, UGGT2, DIAPH1, MYH2, SLC8A3, CCDC186, PIGB, CAPS2, BANP, PTPN9, CRYL1, APPL1, RERG, ARB2A, UGP2, CTTN, EPM2AIP1, ACYP2, PPP3R1, SERPINB6, PKD2L2, DNAJC2, AAGAB, GAB1, ARHGAP21, RAI1, PGCKA1, RNF157, PCGF5, FAM53B, PRPF39, ANKRD26, CEBPB, VEGFA, PLCL2, PAIP2B, LRIG3, MAN2A1, MORC3, BLCAP, EML4, ATF7, ZNF81, CNOT11, NOTCH2, YWHAZ, RPS6KA2, UBE2G1, TESK2, NAA20, SPOCK1, NUP42, SAMD8, DST, SLC22A23, F5, STRN, ATP5F1C, SPG11, TRPV3, MCF2L2, CD59, ATG14, AKIRIN2, PRKRA, HMBOX1, PTPN11, SLC38A9, ME2, PRRX1, MAPK8IP3, BKGD, STAT3, EDRF1, HSP90AA1, PAPOLA, MT-ND3, GREB1L, ACOX1, BNC2, PDGFC, PHKG1, WNK2, FAF2, CDYL, PRKAA2, MTREX, PDE7B, PDLIM3, USP14, RESF1, PLIN2, RB1, HACD1, ABCC1, HBB, RBFOX1, ARHGAP35, SKIC8, MLXIPL, C14orf39, UNC79, FHL2, TMLHE, DDX39B, NCOR2, HHATL, KAT6B, OPTN, PARM1, STAG3, ASB5, KLHL22, XPO4, TMEM233, RALGAPA2, IHO1, MGMT, KCNQ5, GPAT3, ANKRD9, RALGAPA1, NIPBL, NCEH1, GNAS, NT5C3A, PTPRJ, IFNGR2, ZFYVE9, ZNF385B, ARHGEF12, CD55, KANSL1, CERS4, SAFB, KCP, MSI2, BBX, FOXO1, COL4A3, ASAH1, CRIM1, ATF7IP, TRIM63, DLG2, ARHGAP10, PPCDC, FDFT1, TDRD3, EFR3B, ABCA10, SUCLA2, ZBED5, MYOZ2, CEP85L, ADGRA3, RAB11A, RNF38, PIK3C3, ART1, CASQ2, DRC8, KATNA1, SYNE1, AHNAK, LUC7L3, ZNF429, H3-3B, AFF4, SETBP1, PAXBP1, ALPK3, YLPM1, SCMH1, MTSS1, GNG7, BAG3, ATP2C1, RTEL1, MCRIP2, CHCHD3, ATP1A4, PGGT1B, FBXW4, SLC25A27, GRIK1, TUT7, MACROH2A2, MBP, GLCCI1, MTERF1, JARID2, NKAIN2, KANTR, CALM2, MB, ANK2, KAZN, TMEM179B, INTS4, ECI2, ACTR10, PPP3CB, ZNF556, ACSM6, SH3RF3, DCAF8, ARHGAP17, HSF4, TSEN2, MAK, SLC7A2, ANKS1B, MMP2, UBR4, SRA1, TBCA, DMD, MED21, ZXDC, TMEM38A, ARHGAP5, PKNOX2, FHIT, RIF1, MKNK2, IQCH, DDX10, RGMA, DTWD2, YAP1, STK33, CD302, GFOD1, TMEM164, MYL6B, JPH1, MICU1, TEP1, PPP1R12A, LARP4, NEB, MT-ND2, PKIA, SPMIP2, NRIP1, GLIS3, DPH6, ITIH6, SPAG1, HIBCH, EEF2K, DAPK2, ACACB, COPS4, ATP13A5, SORBS3, UBA2, ATP2A2, EIF2AK3, IL17D, MT-ATP6, RETREG1, ANTXR2, PRRC2B, DHRS3, TEAD1, CLIP1, HES1, SNX4, ACSL3, KLF13, CGGBP1, CDC16, MAP4, TRIM7, NUSAP1, ANKRD39, ZNF44, POPDC3, MAPRE2, IFNAR1, MORF4L2, SF3A3, MGST3, CAMKMT, ACAD9, STAT2, GYS1, MT-CO1, SOX6, ABCB4, LRRC58, CALD1, GRIP2, ZNF609, FILIP1L, NINJ2, NSUN2, BMAL1, FARP2, PLIN5, MYH14, P4HA3, RAD23B, ANKH, BACH2, CAP2, KMT2C, SERPINF1, SLC1A3, YPEL2, DYRK1A, ACBD6, FLYWCH1, LRRC7, COL10A1, MAGT1, SIRT2, NCOA3, MYL11, ESCO1, MIGA2, SUN1, ST6GAL1, ZNF248, ZFAND6, PPP1R27, DIP2C, MAML3, SMIM8, EWSR1, GCLM, MYO1E, CTR9, OSBPL1A, TM4SF19, GREB1, ENTREP1, MAGI2, NRAP, CNOT4, WNK1, ZDHHC2, BAZ1A, RAB6A, CPEB4, UQCR11, RIGI, MAMSTR, SLC16A4, KLHL33, SLC24A3, CRLS1, IRAK1BP1, SUCLG2, KIAA1328, AKAP9, MTHFR, NR2C2, VRK2, CMSS1, TAF1D, FKBP5, HADHA, RNF168, KLF10, TBC1D15, SDHB, SCGB2B2, FNIP1, FBXO10, HYAL4, RBM20, RBKS, TMEM178B, MYOM2, AOPEP, GTPBP8, MTHFD1, BRD1, STAU2, SOS1, RSPO3, E2F8, GHR, ZNF821, NPAS2, CYRIB, COL4A4, MACF1, SORBS1, SUGCT

Column: res-133-791-s002.xlsx-Hybrid_I-II_Myonuclei_DEG-Cluster_7
Genes (2216): SZRD1, HNRNPC, EIF4ENIF1, TRIM23, CPD, MAML3, RAVER2, CPT1A, NFE2L2, SMAD1, RAB30, TTC23, NBAS, API5, DCAF6, SMURF1, MAP3K7, NEURL4, RPS20, VPS26A, COPS6, TOR1AIP1, H3-3B, UPF3A, ITCH, ZDHHC21, RBM5, MYL6B, CAND2, TLE1, RALGAPA1, ROCK1, SELENOI, ASXL1, NT5C2, TFRC, TMEM242, RPS9, NMT1, LPP, MIA2, ZFAND5, ORC2, NEURL1, ETF1, CACUL1, TATDN1, LAD1, CHD1, DNM3, CWF19L1, LAMP2, DLG1, SDCCAG8, RPL13A, ZNF138, TTLL11, RPLP0, EMG1, TACC2, PIAS1, ARRDC3, RASGRP3, ZC3H6, TNIK, KIAA1191, CTBP2, PKIA, CNOT7, SLC25A37, ARAF, NME3, GCN1, NUP85, ARF4, SEC61A1, OGFOD1, GTF2I, SLC16A10, DR1, HYAL4, TWF2, SYNPO2L, RPL8, SMYD1, USP48, SLC38A2, DCAF7, FAM135A, SDHB, DDX31, MGST3, CCDC126, MTF2, CASQ1, SLC9C2, CDK5RAP1, CLN5, EYA4, TMED10, CDC42SE2, TRAPPC10, YWHAE, ANAPC1, COL4A3, GABPB1, ZRANB3, NMRK2, AFG1L, SRA1, TMX2, AKAP8, HTT, ASB11, KIZ, OBSCN, HERC1, PSMD9, ASAP1, DNAJB14, CLCN3, NEDD4, CCPG1, TMF1, SLC6A6, PJVK, ACACB, RABGAP1, LYG1, MBNL2, PTPA, LMTK2, MORF4L2, FBXL18, CALD1, GOPC, VKORC1L1, MYO9A, ACTN2, RCOR1, CREBRF, MAP1LC3B, ATP5PB, RBM28, MKKS, SLC6A8, DENND5A, WDPCP, NPRL3, HEXA, PTRH2, RNPS1, CCNT2, MYH7B, BCAS2, ABI3BP, UBE2L3, FHIP1A, SNX13, ZSCAN31, TMEM135, TNNT1, PSMD11, AMY2B, DONSON, CCDC88A, DPH6, RAF1, VPS8, CTR9, SMAD2, WAC, NRG4, ACYP1, CDC23, AVEN, NSL1, BCL2L1, KCNA7, LRPAP1, THAP9, FXR1, RAP1B, DCAF8, VOPP1, PDZD2, TTI1, COMT, TULP4, CLDN12, CNOT4, C9orf85, QTMAN, TSTD2, TM9SF4, ELL2, MED4, RBMX, GATAD1, TRIM25, FAT2, SLMAP, SCAPER, ATP2B1, RNMT, ANXA7, CXXC5, HNRNPD, ASB18, B3GNT5, KMT5B, BNIP3L, SOCS7, UNC79, GOT1, ASAP3, AXIN2, DPY30, AUH, SSPN, CALCOCO1, XRCC6, RNF213, PRSS23, PPP1R10, TNKS, DEPTOR, CAMK2G, CISD1, STBD1, KLHL20, ASB14, VIRMA, ZRSR2, CAPZA2, HNRNPR, BCAP29, TMEM233, PPP4R3A, CBFA2T2, SGF29, SLC71A1, KDM4A, SKP1, INPP5A, YPEL2, RNF157, NLK, HNRNPK, EEFSEC, RPS3, SCGB2B2, RO60, DEAF1, UBE2E3, TNFRSF12A, FDPS, ADIPOR2, NRG2, ZNF626, LARP1, EGF, NFYC, CAPRIN1, PDCD2, TBX15, ANKRD23, ZDHHC15, TRAM1, LMAN2L, MYO5A, ADCY2, LIMS1, TRPM7, PTPRA, FBXW11, ABCC5, GRIK1, FKBP3, YTHDF3, MGLL, LNPEP, CHTOP, SLC3A1, ZDHHC2, CASTOR2, XPO5, SPOCK1, NRDC, SDHD, PPP5C, FNTA, NSUN2, BMERB1, TNS1, SGCB, GTF3C3, TRIM38, ZCCHC10, DTWD2, ECM2, PDIK1L, SBK1, KLHL18, GSK3B, ASCC2, TBC1D23, ALG9, FAM120B, RBBP5, CEP128, PHF20, ABCC9, ZSCAN26, ZNF441, PYGM, TNNT3, AKAP6, PARL, PLN, GABARAPL1, TERF2IP, CSTF3, RTN4, RPS3A, CIAO1, DOP1A, STX16, P4HA1, THOC1, AP1G1, ART3, SLC60A2, MYL12A, ATP1B4, SLC35F5, ZNF143, RALY, KLHL41, C5orf24, ZNF207, FLII, KCNB1, SLC2A4, ZCCHC2, METTL25, MYH6, PICALM, MYL6, NCAPD3, SPG7, ATP8A1, C14orf39, HSPB3, HDAC7, POMT1, RAB11FIP2, VPS36, NPAS3, MSL2, AHCYL1, TBC1D5, STRIT1, ANKRD11, SRPRA, NR3C2, VTI1A, MT-ND2, USPL1, GAPVD1, TTC33, TIAM2, PRR14L, PIK3C2A, MT-ND5, PIAS2, BRD7, TNNC2, CACNB4, ATP9B, CHCHD10, SRSF3, ULK1, PPARGC1B, LPCAT3, PPP2R3A, ATRN, TXLNA, PGM5, PHF12, ATP2A2, MORC3, NUP188, EIF3F, COX20, DNAJC1, ZMYM6, RPS16, PLEKHM3, ZXDC, PLIN5, REV3L, STRN, SMARCA4, UBE2G2, TMEM230, PABPC4, PCID2, PLPP1, CENPC, ABTB2, SIKE1, TMEM65, WIPI1, NUB1, SLC2A5, UBE2G1, INPP5B, MBD6, CAAP1, MALSU1, PRKCQ, ARHGAP32, ANKS1A, MT-CO3, DLGAP4, RANBP9, HOOK3, COX7A2L, MTCP1, MOB3B, STIM1, GARRE1, FBXO32, GPAT3, VPS52, DLG5, SPDYE21, MYO19, SCAF4, RACK1, PSTPIP2, ZNF75D, SUPT6H, ZNF827, PWWP2A, HDGFL3, ANKIB1, DNAJA2, PLIN4, MBTPS1, XIRP2, GREB1L, CAT, PHACTR4, BTG2, PIN4, UMAD1, WDR75, COQ9, THRB, SHLD2, CREB5, NOS1, UFSP2, MT-ND3, ZDHHC17, MAP4K3, KHDC4, ARHGAP10, TIMM17A, GBX1, SLK, CNNM3, ATG14, MAP4K5, RALGAPA2, WDR1, WWTR1, MAT2A, HECTD2, DAPK2, ATXN10, DAPK3, XRRA1, PDS5B, TAB1, U2SURP, CFL2, NVL, MTR, ZNF41, ARFGEF1, SUGCT, PRKAR2A, HSPB1, LDB3, GLG1, GDI2, ZDHHC6, GCLC, JUN, AR, NDRG2, SLC13A4, FOXO3, INO80D, NUDCD3, RPL24, ARL10, RNF141, DCAF5, PRKACA, METAP2, RPS11, ACP1, TPD52L2, COPS2, IWS1, EWSR1, ANKRD28, CECR2, TBC1D17, HIBADH, LIX1L, NQO2, GON4L, RPL10, C1QTNF7, ATP6V1H, PSMA3, CRY2, CSNK1A1, ZNF473, EPS15, C1GALT1, TRAPPC8, HDAC4, DYM, THOC2, SLC35D1, CCDC66, NOP58, AKAP1, SLC7A6OS, PARD3, ADCY9, AP1S2, PPM1D, RXRA, DDX42, RNF114, PPP2CB, PSMF1, COL14A1, BTBD9, ZFYVE9, RNASEK, DDX5, ABCA5, DPF3, SOS2, HIPK2, PPP1R12A, BACH1, PPP1R3B, TRMT11, DYSF, SPECC1L, CUEDC1, MYLIP, TCEA1, UBR5, CORO6, FBXL5, TXLNB, ZNF644, CAMTA2, BIRC6, DIAPH2, QKI, AGO3, HSPA9, HNRNPH3, PRR16, NFIA, OGA, SLN, TEX2, MYL12B, YY1AP1, PKN2, DBT, RARRES1, SLC35E4, TMEM165, EIF5, BRWD3, HHATL, PTPN14, ZBTB44, AHNAK, HSPA1A, PSME4, AHCYL2, ZNF251, USP3, MN1, TNRC6A, SEC11A, UBE2D3, HADHA, ZBTB1, SMARCC1, HAPLN3, TSEN15, C19orf12, NDUFB4, USP12, LIFR, USP42, CLTCL1, PCNX1, RAP2C, BCL9, CHLSN, GPI, ARHGEF11, STAG1, LARP1B, PDZRN3, ZRANB1, ARMH4, MAP7D2, MOSMO, POLR1D, EMD, SAR1B, KLHL23, BAZ2B, RNF10, NDUFB11, ELP2, ALPK3, CADM1, JARID2, MYO18B, NEXN, FKBP5, CSNK1G1, LUC7L3, OSBP2, ASB5, ZNF586, UBXN2A, PLIN2, NR2C2, L3MBTL1, RFX7, COX15, ACYP2, CLIC5, STAT5B, RIF1, CCNL1, PPCDC, EPM2AIP1, RNF150, PIK3CB, BABAM2, ODR4, SSBP2, MRPL14, EMC1, SMCHD1, TBC1D1, SMNDC1, SLC7A6, TENT4B, FAM78B, USP46, WDR20, ZNF433, WASF2, KCNMA1, MBD2, SOX6, ZSCAN5A, BARD1, RPL18, CUX1, WDR36, TATDN3, TBC1D15, GTF2IRD1, TLE5, CLCN6, ZNF407, TSTD3P, PHYH, ROR1, NAALADL2, PIK3R4, ADSS1, RSPRY1, WDR7, COX10, RPS12, ACTB, COG6, KIAA0319L, MRPS7, RAD23B, IMMT, LENG8, SECISBP2, OSBPL1A, GLRX3, MRPS9, DPH7, IQCK, DIP2C, AFF4, NKAIN2, HTATSF1, PLCB1, MORC2, IGF1R, NSFL1C, FBXO22, SFXN5, NUP160, RASA3, RPS6KC1, ARMC2, CEP170, PAFAH1B1, KLRD1, PIK3R1, PKD2L2, CDK14, BEND7, TYW1, NSMCE2, ADNP, FHIP2A, SLC25A13, ABCD3, MIGA1, HDDC2, PIR, TM6SF1, YTHDF1, ATP5MC2, QRICH1, BACH2, ELOC, PCCA, APTX, STK11, TEAD4, KIF13B, PRORP, AAMDC, SAFB, TLK1, ZNF780B, CASK, STRN3, CEP85, COQ10A, RPS6KB1, COX4I1, PUM3, ZFAND3, SLC35A1, RPL5, KIAA1217, PXN, TSPAN8, LCOR, GNPTAB, DNAAF4, WBP2, PEX1, ATP5F1E, RHOBTB2, TXNRD2, LTN1, MED24, MLYCD, FGD6, MAPRE3, RNF217, PCNP, LRP6, TRNT1, PSMD1, INTS14, ST3GAL1, PRKRA, MFN2, RALGPS1, ESRRB, KRABD2, KDM5D, DDX60L, TTC27, DHX15, MED13L, HNRNPH1, SUGP1, IDH3A, SIRT1, PRKCE, MID1IP1, HAGH, NCOA3, BCLAF1, ATXN2L, NUP88, KDM3B, SPDYE1, FARSB, RUFY1, PATL1, ARL6IP5, SLC49A4, YPEL5, DCTN4, HRC, SART1, MAP2K4, USP34, FOXO1, PLPBP, HNRNPUL1, TMCC1, YAP1, KIAA0586, CCNL2, VEGFD, KIF5B, MRTFB, RNFT1, LDLRAD4, RORC, SNX21, ZNF397, PEAK1, USP11, UBXN7, POM121, MAP3K13, PPP2R5C, OIP5, ZNF532, ATF6B, KLF9, NUP133, EPC2, HIVEP1, CBX1, SLC25A20, TRIM63, NDUFA5, PANK1, CAMK2B, SRSF12, COBL, ABCA1, SMOC1, PPFIA1, IPO5, MKRN2, TRIO, VEZT, ITFG2, COL4A5, EIF2S2, RDX, PER2, SLC16A4, PPP1R2, MAVS, NFATC3, SLTM, HSPB7, PLA2G4C, IFT88, PAK2, ZMIZ1, WDR11, LAMA2, CDNF, PFKM, NAA16, ABHD3, IDE, C6orf136, PRPF39, DUSP1, RPS19, AGBL3, C11orf58, LRRC47, GPT2, ECI1, CHP1, DDX3X, RBM33, ZC3H8, ACSL3, UBQLN1, RPL31, RBFOX1, SUDS3, JPH2, WDR82, AUTS2, SMIM7, ACTR2, COX6C, ANXA4, ATP5F1B, PSMA7, OPA1, USP33, PAIP2, RHOA, MIA3, YIPF6, CEP63, TRIM72, FAM217A, MYH2, RNF38, KDM2B, PPDPF, TBC1D8, OTUD7B, BCAS3, RPL30, ACOX3, RAPGEF1, ZNF106, RPL38, SPATS2L, TBC1D20, SMAD5, MTLN, ARHGAP17, AFF1, CACYBP, CFAP100, POLR2J3, FBXL17, BMPR2, YLPM1, LNPK, SAMD8, MBP, FRA10AC1, WDR70, TRIP11, IDI1, PDPK1, NEO1, RARS2, TOM1L2, CHD8, ATXN1, MRPS30, CREBZF, NR2C1, KMT2E, CC2D2A, WDFY1, ATP2A1, DYNLL1, GTF2H3, NAA30, SETDB1, SON, PSAP, PLCL1, FAM234A, GNB1, PPIL2, GSE1, FBRSL1, MIPOL1, TRIM55, OTOGL, AKAP9, EIF3E, RALGPS2, MROH7, SERP1, AP2A2, APLP2, ESR2, ANXA11, TOM1, DAB2IP, TRPC4AP, TMEM14B, ATP5MC3, SCNM1, COXFA4, SNRNP70, MAPRE2, ECHDC1, MYH7, RBBP4, MTG2, MYRIP, FAM193B, MAP2K5, UBE4A, AMMECR1, BRMS1L, ZNF3, KTN1, PPP4R2, GTF2H1, PM20D2, REEP3, GSS, TUBD1, PTPRS, ARMH3, AGBL1, NRDE2, CREG1, DNAJA1, KIAA0408, BANP, RMDN1, PPP1R15A, DDX6, ANGPT2, KCNJ2, SGCG, SPATS2, AMFR, MYL11, UQCRH, PPP6R3, PDLIM5, WTAP, RAB3GAP1, ARID4B, DHRS7B, UBAP2, GPR157, RPL26, GTF2IRD2B, FTO, KRR1, NFAT5, PLCL2, ZNF552, GNAS, ZNF302, TSC22D1, SLC10A1, GPHN, RORA, TNK2, NSF, CSTPP1, LRRC14B, LMNA, SRPK2, RNF216, HELZ, SRSF11, CFAP70, STAG3, SPAST, RPAP2, GOLGA4, MAPK6, UNC13C, ATP6V0A2, ERAP1, RC3H1, CRLS1, FASTKD2, NDUFB7, DUSP3, DOCK4, PHTF2, OXNAD1, LRRC38, LARP4, REC114, JPH1, NDRG3, UQCRQ, TTC9C, MAIP1, ENOX2, CYTH1, IPMK, TAOK1, RAMP1, OSBPL6, METTL9, HBA2, BAG3, PHKB, CTNNA1, ZNF529, MAP3K14, INSR, EIF4EBP2, RNF214, RTTN, CAPN3, STRAP, BLOC1S1, SCFD1, CNIH3, N4BP2L2, BRD2, EPC1, SIK2, YAF2, TIMM23, ATP5PF, SETD5, PPP1R3A, NUCKS1, ACOT11, CTNNA3, DAP3, ZNF518A, NCOR1, IREB2, CLTC, CCDC198, RNF220, PIP5K1A, H6PD, MYL2, IGFBP5, TOMM70, ERBIN, NFIX, APIP, PNRC1, RASA4B, EEA1, MTERF3, MRPL45, ZNF516, OTUD4, SLC30A5, RFFL, SORBS1, LGMN, OARD1, ZNF704, MAP2K1, PPDPFL, ALS2, TSNARE1, CYP3A5, PAPOLA, ZNF844, HIPK3, MDH1, TBC1D14, OGT, UNK, CCDC18, ATP1A4, FLRT1, VAPA, LRP2BP, CWC27, FOXN3, MKLN1, ZMYND11, SYNE1, FAM193A, LMOD3, PIK3CA, XRN1, ARHGEF18, GRIP2, FILIP1L, ANKH, NDUFV3, PPP1R12B, SPOP, GDAP1, RYK, EYS, CLK4, BKGD, CSRP3, HNRNPM, ANKRD39, SPAG7, WWP2, CACNA1S, RPS6KA3, ZNF292, ENTREP1, C6orf62, TMT1A, PDPR, PHIP, ADK, IQCB1, SBNO1, CIAO3, RANBP10, ZNF546, RPS15A, NUBPL, DNAJC19, RPL7A, LANCL2, SMAD4, TJP1, EGR1, UBE2D2, DRG1, MRPS31, COPS7B, RELCH, HELQ, PRR3, AKAP10, ZC3H13, NAA25, MAP2K2, ANKRD2, ECD, SERPINB6, COG4, ATP6V1E1, HEATR5A, STT3B, STAC3, ACTG1, CHPT1, COPB2, ADARB1, CACNG6, ELAVL1, PDE5A, EML1, H3-3A, RPL32, PALS1, BICRAL, SLC38A6, COPB1, FAM76A, HP1BP3, EGLN1, PARVB, ZER1, ECI2, NMNAT3, PRKG1, TMEM70, PPP1R27, VPS26C, CNGB3, ZBTB40, PCSK7, RABL6, CDKL3, PSMA2, KIF13A, RBM25, DLG2, NR6A1, USP36, ATG12, NDEL1, ARHGAP26, TYW1B, RRAD, RPS4X, CALCOCO2, NME7, PNPT1, GSN, LYST, GCNA, GPCPD1, PDK4, NSUN4, RHOT1, CNNM2, EMC3, SHOC2, NIT1, TAOK3, CUTC, SNU13, TMEM126A, NBEA, RHEB, AGPAT5, MTFMT, RAD54L, CELF2, TMED5, NUDT13, MBD3, CDC37L1, TFDP2, NEK7, TRMU, RIN2, TASOR2, UBE2F, ZNF253, MYO1E, ANKMY1, CAMSAP1, BTBD7, SMC6, TUT4, WNK1, PAAF1, UBFD1, ITGB6, JAK1, CLIP4, RPL27, UBE2E2, TBCK, MAP3K19, SLC36A1, CHN1, PSMC1, ACIN1, DNTTIP1, RBPJ, CLTA, CNNM1, SRSF1, HMGXB3, SLC25A36, FNBP4, RREB1, ZNF551, MB, USP16, KDM6A, SENP6, DDX17, TANK, NEK1, MBTD1, P4HA3, MTG1, CSNK1E, MRPL1, ARHGEF6, RBM17, CPEB4, CCDC59, FTH1, CTDNEP1, TCP1, APOBEC2, ARID5B, RILPL1, CUL3, UEVLD, PPIL4, ACSF2, ERBB4, CEP250, DAAM1, KCNQ5, FANCC, PCBP2, LARGE1, CCNC, SLC39A9, CA3, TMEM52, ARMC8, DNAJB4, DOK5, PPA2, RAB2A, SNRK, PPM1B, FGD4, TLN1, MEF2C, ZC3H14, SPG11, INTS4, CLASP1, PIWIL2, ARK2N, GLRX, MUSTN1, PDS5A, TMUB2, UNKL, XBP1, CRCP, HIBCH, PSMC2, KLF10, DCUN1D1, EXOSC10, NUP210L, LARP4B, NGDN, TXNIP, UBE2B, ABHD17B, RCOR3, TMEM220, PPP3CC, CALM1, ITFG1, MTNAP1, RPL35, SIX1, GHR, PPP3CB, FHIT, BMS1, PAN3, REV1, ZBTB11, CYB5R1, TBC1D4, KDM5A, ACADVL, ARHGAP5, CDC73, ZSCAN30, ZC3H15, LSM7, RB1, TNPO1, ATF6, NUMB, POLR2B, PPFIA4, CDC27, CERT1, YIPF4, NISCH, SDHC, STYXL1, FASTKD1, RBM27, RPL11, ARFGEF2, VPS13C, PUM2, IST1, FHL1, AKAP13, CSNK2A1, VPS29, KARS1, PSMB7, MRNIP, HK1, GBE1, PTBP2, RPL14, ASTN2, SLC43A2, SNX27, CHIC2, ATP6V1D, LGR5, KLHL31, BRD10, RBSN, FRAS1, PALLD, GOLM1, ZNF544, ATF7IP, LMBR1, NOSIP, RPL10A, NFE2L1, EPB41L5, KLHDC3, NFKB1, PCGF5, MPP7, CDC42BPA, TMEM63B, AMPD3, TSLIG1, AGO2, AP3S1, EIF4E, ATXN2, KAZN, GIGYF2, SACS, KDM1A, UBE2V1, PITPNB, BSCL2, MYL3, MNAT1, TTC19, ANKRD27, ZNF236, SPDYE2, NT5C3A, SP4, SIK3, RPL35A, ELF1, HNRNPA3, TPGS2, RBM10, OGDH, DNAJC7, RAD23A, PADI2, TM2D1, ZNF800, PILRB, SH2B2, KLHL33, PRKD3, SUB1, WIPF2, UHRF2, WIPF3, ZNF592, COX6A2, LZTFL1, GYS1, RNF185, LPIN1, UTP20, GGA3, PGM1, B3GALNT2, NF1, UBR3, SEC23IP, ANO6, IQGAP1, PPP2R2D, SEC63, BTRC, SUMO2, MED9, ZC3H12C, CAMKMT, SPEN, PATJ, LRIG2, RETSAT, FBXO3, CIRSR, R3HDM1, UBN2, ANKRD37, SFMBT1, MSH4, MLX, KLHL29, TMLHE, YBX3, TNNI2, SLC25A28, UBP1, SLC11A2, FAM53B, TEF, FOXJ3, SCFD2, LSM12, HYCC2, RPS27A, SIL1, CAPZA1, FBXO31, CCDC146, XPO4, TMBIM6, CRIM1, UBC, LRRC40, ZFP91, SH3BP5, PEX5L, CD46, FAM120AOS, CENATAC, DCAF10, STX5, ZDHHC20, ANKRD12, MAPKAP1, FCHSD2, FKBP15, LSMEM1, ALG11, TENT2, TMEM182, ZNRF3, TNNC1, CSE1L, RPLP2, ITSN1, LRIG1, SHISA4, ACO2, EEF1AKMT1, DLD, RPS2, ANAPC5, GAPDH, RNF146, RNF145, MTOR, DCTN5, ATF4, CORO1C, KANSL1, ATXN3, PPP4R3B, MLLT10, FMNL2, SMARCD3, SUN2, RBMS1, AHCTF1, NBPF26, SDAD1, SCN4A, DIS3L2, NONO, CAST, NEDD4L, RMND5B, CDC16, PEX11B, ERLEC1, KALRN, TM9SF3, SRP54, ELL, NREP, UBR2, SLC3A2, CNNM4, IMPA2, RAB9A, ZNF706, CD302, PDLIM3, FAM185A, PER3, SETD2, PRPF6, IDNK, SLIRP, ZNF260, RAB1A, UQCC2, HTR2B, TRDN, SPTB, RAB28, HEXIM1, SLC35F4, TET2, ELP4, CLSTN1, ANK3, MCF2L2, SLC12A6, SLC36A2, PRDX6, PTPRM, DENND2C, MED14, CMSS1, ERCC8, IPO9, AVL9, ATM, NEMF, COPA, ZNF585B, PHF20L1, PITHD1, RPS24, MYOM1, INTS6, GPALPP1, ATP1A2, PEX26, TAF12, STAT3, KIN, CASQ2, TSNAX, MTHFR, MRS2, RBL1, SIRT3, MYOT, MADD, CUL2, PSMB1, PHF21A, COX7A1, ESRRG, OSBPL9, SCARB2, NRIP1, C2orf68, OSBPL11, USP14, ORC3, ABCC1, INPP4B, ABCA6, FRYL, NIPBL, VPS53, TRAP1, NUDT19, IARS1, ZNF540, YARS1, RASA1, HERC2, ADGRA3, ITSN2, SMPX, PPM1A, HIF1A, RHOBTB3, ITPR2, TMTC1, RAB7A, LCORL, RABEP1, ATG10, ZNF655, ANK2, RNF19A, MAP3K2, SMIM8, CHURC1, EIF1AX, FHOD1, OSBPL8, SYNRG, GLOD4, RAPGEF2, NDUFA9, TMEM50B, PTPRG, FBXW2, WDR59, MAPK8, PDLIM1, KLHL24, IRF2BP2, TIMM44, DNAJA3, KPNA4, PAIP1, ETFDH, CTDSP2, ING5, FNDC3B, SPRTN, RPL23A, OSBP, TMEM109, SETBP1, PNMT, ZNF564, SRSF10, ARL1, SHPK, GABRR2, CUL1, MTHFD1, UBE2D1, ATP6V1C1, RBFOX2, ANKRD40, MYOZ3, IMMP1L, MOGS, ECPAS, LGR4, FAM184B, WDR12, MTMR1, PACSIN2, ASCC3, ING4, UBE2H, DRC8, AZI2, EPB41, BDP1, CBX5, ICE2, ZFPM2, UGGT1, LRBA, CHD6, HSPD1, HSDL2, RAB10, ADSS2, PYGO1, GGNBP2, PIGF, TMEM266, UPF3B, KLHL28, MTTP, TRIM13, MCU, MUC20, PPHLN1, HSPA5, SCMH1, GOLM2, YWHAQ, UBE3A, TRIP10, FAM228B, ITGAM, UQCR11, ENAH, DNM1L, SNX25, MICU1, XPO1, EIF2S3, FNIP1, PCM1, MAPK14, TTC17, TP63, EIF2A, GRSF1, TCF7L2, LRRC39, B4GALT5, GNPAT, MPHOSPH8, MDM2, USF3, PMPCB, TPM1, KCNN3, ATP6V0A1, MRTFA, ABCE1, XIRP1, PLXNA2, DLAT, PHF8, RPS6KA5, ABCB8, MFGE8, MT-CYB, STAM2, ANKUB1, HERC4, PDE4D, HBB, MAN2A2, ACACA, MRPS18B, SYNC, MITF, RAD54L2, MT-ND1, DIAPH1, RHOQ, ATP11B, ZCCHC14, RNF169, ATPAF1, HPSE2, NUFIP2, SMG5, ERO1B, RPA3, RTF1, NAP1L1, CLPX, GMPR, TOX4, ZNF44, NFE2L3, ABLIM2, LZIC, BTD, MAN1A2, KCTD20, MGST2, PEX3, DAB1, GTF3C1, EML4, MAP3K12, SNRNP40, TTN, VPS54, VMP1, TRAPPC6B, ABRA, MAP2K6, SNX4, CFAP61, CACNG1, SCN1B, TMEM140, TNNI1, SMARCA2, COL4A4, AP3S2, MED6, RPS5, TCEA3, UTY, IP6K1, ATL2, MRPS18C, PPP6C, ANKRD17, SUPV3L1, FHL2, EEF1AKMT2, PARD3B, CREB1, VCP, PRPSAP2, PDE4DIP, TRIM33, ERCC6, ZBED8L, RNF138, C1orf21, NR1D2, ACAT1, RPL18A, UNC13B, BNC2, ATG7, GALNT2, PRH1, SLC25A3, ACTL6A, PCDHGA10, COMMD10, CLUH, EBAG9, CARM1, SCO1, PTPRQ, PTPN11, EXOC4, CDK8, PPIA, THSD4, MED28, SOBP, PSMG2, E2F6, DDB2, ARHGAP35, GATC, RASAL2, SLC9A8, EIF5B, PINX1, UBE2E1, MAD1L1, IL3RA, USP45, SMURF2, KDM5B, MED27, PCMTD1, UIMC1, CTCF, PSMD12, ARSG, KLHDC2, ARHGEF12, KIAA1958, ECHDC2, TNNI3K, RUFY2, SELENOW, TRIM73, CCT8, CAPN2, TRPM4, POLR2A, WNT9A, NCOA5, EP300, TSG101, MTREX, ETFA, ERMP1, GRB10, HOMER2, FAM13B, MYBPC1, FLCN, PRKAA2, CYP3A7, HNRNPA1, CYP2J2, PLEC, SQSTM1, FBXO11, SENP5, ABHD12, GFM2, PKM, RPL36A, PSMD2, SUN1, ZFAND6, ATP6V1A, NIPSNAP2, ACVR1, BAG4, PCNX4, RNF130, RIC1, DLST, PPP3R1, UBE2W, SNRPD1, TAS1R1, PLEKHB2, GCDH, XPR1, PLEKHN1, TAF4, ESCO1, VPS13B, RSL1D1, MT1X, ZBTB43, MED26, SAMD4A, DNHD1, TM9SF2, NKAP, PARN, PRADC1, PPM1L, RAPH1, PAM, ANKRD9, WBP1L, DPM1, ZNF566, ANKRD52, ZKSCAN1, PRPF3, REPS1, KCP, MRPS25, TPM3, ZFYVE16, TCF25, KIF26B, KLF13, HNRNPLL, WDR33, CATSPERT, GPSM2, MARK2, PTCD3, GATAD2B, RNF115, SMTNL2, PGGT1B, ZHX3, GOLPH3, RIOK3, DIP2B, MACROD2, APPL1, RAB5A, BBX, ZC3H7A, SAFB2, CSPP1, MTCH2, ZHX1, SLC1A3, POPDC2, ESF1, TDG, ANKRD46, MCM9, STXBP3, LGI4, FUBP1, LMCD1, PPARA, CCNY, RCSD1, TUT7, PPP2R5A, GPATCH2L, EEF1A2, RPL29, CELF1, SUCLG2, SNED1, WASL, CS, USP28, IL18, XRCC5, B2M, SRP19, USP37, COQ8A, DHRSX, XPNPEP3, RNF122, CHST11, RPL22, RAB40C, PPP1R3C, ABRAXAS2, PCF11, SLC33A1, ACSL1, PSMD3, SH3BGR, MAPT, ELF2, CHST12, CPED1, RPS29, UBR1, MIB1, CSDE1, TSPAN7, PDSS2, KCMF1, TECRL, SSH2, TPR, FREM2, UVRAG, EIF2D, DMTF1, WDR6, HYCC1, STX17, NCBP3, EIF4G2, TAF2, CAMK2A, NLN, SLC8A3, ZNF385B, EHMT1, FMR1, HEMK1, USP2, ATP5MF, ATP11A, SCAF8, CCNH, HSF1, INTS10, CD59, MTSS1, KLF12, CDC50A, FARS2, HNRNPDL, TAF3, BAZ1B, TERF2, NXPE1, FAF2, CRTC1, PPM1G

Column: res-133-791-s006.xlsx-Infer_Communication_L-R_PAD-ligand
Genes (73): TGFB2, PTPRC, EFNB2, NECTIN3, ANXA1, CADM1, FN1, HLA-E, PTPRM, LAMC1, COL6A3, HLA-DMA, ADGRE5, CD226, LAMA3, PROS1, CD48, COL4A2, NRG4, CDH4, VEGFD, PDGFB, COL4A5, ANGPT2, HSPG2, HLA-DRB1, LAMA4, PECAM1, HLA-DRA, IL16, HLA-DPB1, NCAM1, EGF, MPZL1, COL4A1, COL6A2, ITGB2, COL1A2, PDGFC, SEMA3C, TGFB1, LAMB1, CD46, APP, SEMA6A, CDH5, JAG1, COL1A1, CDH15, ANGPT1, BMP5, PVR, LAMA2, HLA-DMB, CD99, NRG2, TNXB, THBS4, TGFB3, COL4A4, VEGFA, COL4A3, JAM3, CD96, GZMA, COL6A1, ANGPTL1, ESAM, NEGR1, GAS6, PDGFD, IGF1, JAM2

Column: res-133-791-s006.xlsx-Infer_Communication_L-R_PAD-receptor
Genes (50): FGFR1, PTPRM, JAM3, NCAM1, PVR, EGFR, MPZL1, EPHA4, CD4, NOTCH4, PDGFRB, TEK, CDH15, PLXND1, CDH4, CDH5, MERTK, DAG1, FPR1, EPHB4, CD74, PECAM1, CD99L2, PARD3, CD99, NOTCH1, PLXNA2, CD244, CD36, JAG1, FLT1, CD47, EPHB1, ERBB4, KLRK1, CD55, ESAM, JAM2, CD44, PDGFRA, CADM1, NOTCH2, NOTCH3, KDR, CD226, IGF1R, MRC1, AXL, NEGR1, NCAM2

Column: res-133-791-s006.xlsx-Infer_Communication_L-R_PAD-pathway_name
Genes (25): IGF1, FN1, ADGRE5, CD48, MPZ, THBS1, PTPRM, ESAM, CD226, ITGB2, EGF, CDH5, NCAM1, VEGFA, CD99, CD46, PVR, PTPRC, F11R, APP, PECAM1, PROS1, CD96, IL16, CHDH

Column: res-133-791-s006.xlsx-Infer_communication_L-R_nonPAD-ligand
Genes (83): CD46, THBS4, ANGPTL4, CDH4, ITGB2, ADGRE5, HLA-DMA, COL4A2, SEMA6D, SEMA3D, COL6A3, HLA-E, NRG2, COL4A4, CCL5, VSIR, ANXA1, GZMA, CDH5, PECAM1, COL6A1, COL4A5, BMP5, PROS1, COL1A1, PDGFD, CXCL12, COL6A2, LAMA4, BMP6, EGF, NEGR1, TGFB3, HLA-DMB, VEGFA, SEMA5B, TNXB, JAG1, HLA-DRA, TGFB1, ANGPTL1, MPZL1, COL4A3, JAM2, LAMB1, COL4A1, NECTIN3, GAS6, COL1A2, VEGFD, SEMA6A, PDGFC, JAM3, ANGPT2, SEMA5A, FGF1, HLA-DRB1, LAMA3, PDGFB, LAMA2, NRG4, NCAM1, APP, EFNA5, NECTIN2, CDH15, IGF1, SEMA3C, TGFB2, FN1, ANGPT1, PTPRC, HSPG2, IL16, CD99, CADM1, PTPRM, LAMC1, HLA-DPB1, CD226, SEMA3G, ESAM, EFNB2

Column: res-133-791-s006.xlsx-Infer_communication_L-R_nonPAD-receptor
Genes (58): AXL, CD226, CADM1, FGFR4, ERBB4, CD47, TEK, IGF1R, CDH15, NCAM1, CD44, DAG1, CD55, CD4, EPHA7, NOTCH4, JAM2, PLXNA2, CCR3, EPHB2, KLRK1, PDGFRA, KDR, SDC2, CDH11, NECTIN2, JAG1, NOTCH2, MRC1, EGFR, FPR1, PTPRM, PARD3, FGFR1, NOTCH3, PDGFRB, MERTK, CD99L2, NEGR1, FLT1, PECAM1, CD74, EPHA4, IGSF11, CDH4, EPHB1, PLXNA1, JAM3, NCAM2, ESAM, ACKR3, PLXND1, CD36, EPHA3, NOTCH1, CDH5, CD99, MPZL1

Column: res-133-791-s006.xlsx-L-R_upregulated_in_PAD-ligand
Genes (27): NRG2, ANGPT1, JAM3, COL4A1, CD48, LAMC1, ANGPT2, IGF1, JAG1, COL4A2, LAMB1, LAMA4, NCAM1, COL1A2, PECAM1, FN1, EGF, CDH4, COL1A1, NRG4, HLA-E, NEGR1, ANXA1, PDGFD, APP, COL6A3, LAMA2

Column: res-133-791-s006.xlsx-L-R_upregulated_in_PAD-receptor
Genes (23): NOTCH4, NOTCH2, PDGFRB, KLRK1, JAM2, JAM3, CD44, TEK, FGFR1, NOTCH3, PECAM1, CDH4, CD244, DAG1, NOTCH1, NCAM1, IGF1R, FPR1, EGFR, NCAM2, NEGR1, ERBB4, CD74

Column: res-133-791-s006.xlsx-L-R_downregulated_in_PAD-ligand
Genes (46): SEMA6D, BMP5, COL4A2, EGF, COL4A4, LAMA3, BMP6, LAMC1, NECTIN3, PROS1, FGF1, SEMA5A, CADM1, COL4A5, THBS4, PTPRM, NCAM1, CXCL12, MPZL1, VSIR, CDH15, JAM2, CD99, COL4A3, CD46, SEMA3C, ESAM, SEMA6A, LAMA2, TNXB, EFNA5, COL6A2, COL6A1, JAG1, LAMA4, ANGPTL4, PECAM1, SEMA3G, HSPG2, SEMA3D, ANGPT1, COL4A1, COL1A1, COL6A3, NRG2, LAMB1

Column: res-133-791-s006.xlsx-L-R_downregulated_in_PAD-receptor
Genes (35): ACKR3, CD36, NOTCH2, CD99, EPHB2, FGFR1, CDH15, PLXNA2, ERBB4, EGFR, NECTIN2, ESAM, IGSF11, NCAM2, NCAM1, DAG1, CD44, CD47, JAM2, MPZL1, EPHA4, PTPRM, CD99L2, PECAM1, FGFR4, TEK, NOTCH3, EPHA3, JAG1, EPHA7, PLXNA1, CADM1, CDH11, SDC2, AXL
